Paper: PMC9012939
Gene lists read by software from the paper's tables and supplementary files (Rummagene). Names were converted to human gene symbols, whatever the organism studied; row order is not kept.

Column: RAF-21-0092.nxml--Antibody
Caption: corresponding Sus scrofa mRNA. All gene names, abbreviations and accessories numbers are listed in **Table 2**  Gene specific primers used for real-time PCRForwardVEGFAKDRFGF2FGFR1IIIcFGFR2IIIbANGPT1ANGPT2TEKACTB
Genes (8): FGFR2 ANGPT1 ANGPT2 PECAM1 TEK VEGFA FGFR1 FGF2

Column: RAF-21-0092.nxml--Genes
Genes (7): VEGFA TEK ACTB ANGPT2 KDR FGF2 ANGPT1
